Paper: PMC13743255
Gene lists read by software from the paper's tables and supplementary files (Rummagene). Names were converted to human gene symbols, whatever the organism studied; row order is not kept.

Column: tcr-15-10-782-supplementary.pdf-0-Marker
Genes (7): CD19, CD34, CD38, CD58, IL3RA, MME, PTPRC
